Paper: PMC7069985
Gene lists read by software from the paper's tables and supplementary files (Rummagene). Names were converted to human gene symbols, whatever the organism studied; row order is not kept.

Column: 41598_2020_61671_MOESM1_ESM.xlsx-Table_S9-Table_S9_Regions_of_transcription_factor_binding_overlapping_rs67899457_and_nearby_CpGs_with_ASM_chr14_104_060_0_54-104_060_226_hg19_GRCh37
Genes (9): BATF, IRF4, RELA, BHLHE40, PBX3, SP1, FOXM1, ETS1, ATF2
